Paper: PMC8688144
Gene lists read by software from the paper's tables and supplementary files (Rummagene). Names were converted to human gene symbols, whatever the organism studied; row order is not kept.

Column: 42255_2021_491_MOESM22_ESM.xlsx-Source_Data_Fig_2-Unnamed_11
Genes (9): AREG CCL2 CDKN1A CSF2 CXCL1 CXCL3 IL6 MMP3 MMP9

Column: 42255_2021_491_MOESM14_ESM.xlsx-Sheet1-Source_data_Extended_Data_Fig_2a
Genes (6): AREG CXCL3 CXCL8 IL6 MMP3 SPINK1
